Source: Rummagene, which extracts columns of genes from supplementary tables. Genes are given as human symbols even where the study used another organism, and not in the table's order.

Genes (56): ATF1, ATRX, SEPTIN9, APC, MRE11, AURKA, ARID1B, APEX1, ARAF, ATR, BARD1, ARID2, ERBIN, AR, BTG2, CCN6, EMSY, ASXL1, AIP, ADH1B, AURKB, BTK, ARID5B, AKT3, ALDH2, ABL1, ARID1A, BIRC3, B2M, BAX, BAK1, ATIC, BCL2L11, BLM, ATM, AXL, AKT2, AMER1, BAD, BAP1, ASCL4, PRKN, BCR, BRCA1, BMPR1A, AXIN2, AFDN, BRIP1, BRCA2, BRD4, BRAF, BCL2, ALK, BCL3, AKT1, LIN28B
Column: MOL2-18-1649-s001.docx-0-ADGRB3

Genes (56): MLH1, NOTCH2, MITF, NOTCH1, MTOR, LRP1B, NOS2, MDM4, NFKB1, MLH3, ZNF703, NAT1, NF2, LZTR1, MAP2K2, MED12, MAX, MEN1, MAP3K1, MUC5B, MCL1, MALT1, NKX2-1, MTRR, MSH6, MYC, MGMT, NCOR1, MIF, NOTCH3, MEF2B, MTHFR, NFKBIA, MPL, MUTYH, MYD88, NPM1, MDM2, NF1, MYCL, MAP3K4, NFE2L2, MSH2, MYH9, MAP2K1, NBN, MECOM, KMT2D, MYCN, MAP2K4, MMP1, LYN, NEIL1, MET, NQO1, NOS3
Column: MOL2-18-1649-s001.docx-0-LMO1

Genes (56): FOXO3, EPHA5, FOXL2, EPHA2, GATA2, GATA1, EZR, FANCA, FOXP1, FAT1, GATA4, FANCI, DUSP2, ERCC1, EXT1, FLT3, ERCC5, FANCM, FANCG, FGFR1, FGFR3, ERCC2, ERBB3, ETV5, FANCC, ERCC3, GATA6, FOXA1, ETV4, EIF1AX, ESR1, FLCN, FANCD2, EP300, ERBB4, EZH2, EPHA3, EGFR, FH, ERCC4, ETV1, FGFR2, FGF19, FANCF, GATA3, FGFR4, FBXW7, EPAS1, FLT4, EWSR1, FANCL, FRG1, EPCAM, FANCE, ETV6, EXT2
Column: MOL2-18-1649-s001.docx-0-DTL

Genes (57): STAG2, SOCS1, SRY, RAD50, SMAD3, SDHA, RB1, SDHC, SMO, RAC3, SMAD7, SETD2, RRM1, SMARCA4, RET, ROS1, RAD51D, RAD51C, RUNX1T1, SPRED1, RELA, RAD9A, RNF43, SGK1, SMAD4, RARG, RAF1, SPOP, RECQL4, SRC, SMAD2, SBDS, SMARCB1, SDC4, SETBP1, SRSF2, SDHD, SLC3A2, RUNX1, SOS1, SDHB, RASGEF1A, RELN, RAC1, RPTOR, RAD51, SLC34A2, SKP2, SOX2, RAD51B, RHOA, RARA, RICTOR, RCC1, RAD54L, SPRY4, SF3B1
Column: MOL2-18-1649-s001.docx-0-QKI

Genes (56): CYP2B6, CDK10, DICER1, CYP2A7, CYLD, CBLB, DOT1L, CTNNB1, DENND1A, CDK6, CDH1, CASP8, CHD4, CHD8, CYP2C9, CDKN2B, CYP19A1, CDKN1A, CHEK1, CTCF, CYP2A13, CXCR4, CSF1R, CEBPA, CDK12, CCND1, DAXX, CDKN2A, CDA, CYP2A6, CUL3, DPYD, DLL3, DDR2, CDKN2C, CDC73, CYP2C19, CD74, CEP57, CYP2D6, DHFR, CBL, CDKN1C, CYP3A5, CTLA4, CYP3A4, CDK4, CRKL, DNMT3A, CUX1, CREBBP, CDKN1B, CDK8, CYSLTR2, CHEK2, CCNE1
Column: MOL2-18-1649-s001.docx-0-BUB1B

Genes (55): PMS1, PRKAR1A, POT1, PIK3CA, PTK2, NRG1, PTCH1, PRKACA, PHOX2B, PTPN11, NTRK3, PARP1, PREX2, PRSS1, PIK3C3, PDE11A, PALB2, PGR, PRKCB, PRSS3, PLCB4, PBRM1, PDGFRA, PALLD, PIK3R2, PIK3CD, PDGFRB, PPARD, NUTM1, POLD1, NTHL1, NTRK2, POLE, PPP2R1A, PRKDC, PRF1, PMS2, PKHD1, PAX5, PAK3, PIK3R1, NSD1, PARP2, POLH, PLK1, PRKCI, PDK1, PRDM1, PTEN, NTRK1, PTPN13, PLAG1, POLD3, PDCD1LG2, PAK2
Column: MOL2-18-1649-s001.docx-0-NRAS

Genes (55): HDAC2, GSTM1, IFNGR2, ITGB6, KITLG, GSTT1, HLA-A, KIT, IL7R, JAK2, IDH2, LIG4, IFNGR1, IDH1, GNAS, HDAC1, JUN, KMT2B, KIF1B, IGF2, LHCGR, IGF1R, HRAS, IRF1, KMT2C, IL13, HDAC9, KLLN, IFNB1, JARID2, KRAS, JAK3, IFNG, GSTM4, GNAQ, IL1A, IFNE, HSPB1, IKZF1, IFNA6, HNF1B, GSTP1, HMOX1, GRIN2A, IRF2, INPP4B, LIG3, IKBKE, KEAP1, KDM5A, HGF, JAK1, GRM3, HNF1A, GRM8
Column: MOL2-18-1649-s001.docx-0-GNA11

Genes (55): TERT, TNFSF11, XRCC2, TNFRSF11A, XPA, TNFRSF1B, VEGFA, UNG, TMEM167A, STK11, TOP2A, TGFBR2, TSC2, TEK, TUBB3, TMPRSS2, STAT3, TSC1, YAP1, ZNF2, TNFAIP3, XRCC4, TAP1, TACC3, TEKT4, VAMP2, XPC, UGT1A1, SUFU, TTF1, TOP1, WT1, XRCC5, TPMT, TNFRSF14, THADA, TSHR, ZNF217, TP63, TFG, TET2, XRCC3, U2AF1, XRCC1, WAS, TMEM127, TAP2, TBK1, SUMO1, VHL, TNFRSF19, TP53, WRN, STMN1, TYMS
Column: MOL2-18-1649-s001.docx-0-STAT1

Genes (25): GNAS, POLE, CDK6, CHEK2, MYC, MYCL, IGF1R, GRIN2A, KEAP1, PLCB4, INPP4B, KDM5A, FGFR4, BCL3, CDK4, THADA, PDGFRB, FAT1, ATM, XRCC3, PIK3CA, PIK3C3, SOCS1, CD274, SMARCA4
Column: MOL2-18-1649-s001.docx-4-Gene

Paper: PMC11161728
